Gene lists read by software from the paper's tables and supplementary files (Rummagene). Names were converted to human gene symbols, whatever the organism studied; row order is not kept.

Genes (6): MIF, PDX1, BHLHA15, CD163, CTLA4, CD68
Column: main.nxml--Antibodies
Caption: immunostainer (Agilent Technologies, Santa Clara, CA) using the antibodies and dilutions as specified in **Table 1**  Antibodies used for IHCα-SMAp40PDX1CTLA4MIST1CD68CD163MIF

Paper: PMC8720668
